Source: Rummagene, which extracts columns of genes from supplementary tables. Genes are given as human symbols even where the study used another organism, and not in the table's order.

Genes (304): ACVR1B, ADAM19, ADAM33, ADAMTS19, ADAMTS9, ADAMTSL3, ADCY2, ADGRG6, ADRB2, AEBP2, AKAP6, AKR1A1, AMPD3, AMZ2, ANKS1A, ANTXR1, AQP2, ARHGAP15, ARHGAP20, ARHGAP24, ARHGAP31, ARHGAP42, ARHGEF17, ARHGEF28, ARMC2, ASAP2, ASB1, ASB13, ASPSCR1, ATL1, ATP8B4, ATPSCKMT, AUTS2, BACH2, BCAS3, BMAL1, BMF, BMP4, BOD1, BTC, C1GALT1, CACNA1D, CACNA2D3, CALD1, CAMK2G, CAPZB, CARD10, CCDC171, CCDC69, CCSER2, CDC123, CDC7, CDH11, CDH5, CDH6, CENPW, CEPT1, CERS6, CFDP1, CHMP4B, CHRM3, CHRNA3, CLDN18, COL15A1, COL4A2, COL6A3, COL8A1, COPS2, CPEB4, CREBBP, CRIM1, CRYBA4, CSNK1A1, CTAGE1, CTTNBP2, CTXN3, DDIT4L, DDX5, DENND2B, DENND2D, DENND5A, DGKB, DMRTA1, DNER, DOCK10, DOCK9, DPP6, DSP, DTHD1, DYNAP, E2F2, EFEMP1, EFR3A, ELAVL2, EML4, ERCC6L2, ESRRG, ETAA1, EVA1C, FAF1, FAM13A, FAM177B, FAM3C, FBXO38, FCF1, FER, FGD6, FGF18, FGFR2, FNDC3B, FOXO1, FOXP1, FRMD4A, FTO, FUT2, GALK2, GATA5, GIPC2, GJA1, GLIS3, GNA12, GREM2, GRM8, HCRTR1, HDGFL1, HDLBP, HERC1, HHIP, HHIPL1, HIVEP2, HMCN1, HORMAD2, HOXA7, HSPA4, HTR4, HTRA1, ID4, IGF2BP2, IKZF4, INAFM1, ITGA1, ITGB8, ITPK1, ITPR1, JAG1, KCNE2, KCNQ5, KCNS3, KDM1B, KDM7A, KDR, KIFC1, KLF16, KLF6, KPNA3, L3MBTL3, LCLAT1, LEPR, LMCD1, LOX, LRMDA, LRP1, LTA4H, LTBP2, LTBP4, LY86, LYPLAL1, MAP2K4, MAPK4, MECOM, MEGF6, MEIS1, MEOX2, MFAP2, MICAL3, MICU3, MLXIPL, MN1, MRC2, MRPS6, MSL1, MSRB3, MTCL1, MTHFSD, MUC1, MYLK, MYOCD, NAA15, NAPG, NAV2, NCALD, NCAM1, NFATC1, NFIA, NPNT, NR4A2, NRP2, NSD1, NTM, NUF2, OTUD7B, PARD3, PCGF2, PDGFB, PHF13, PID1, PLAG1, PLXDC2, POM121L2, PPARGC1A, PRG4, PRICKLE1, PRIM2, PRL, PRR16, PTCH1, PTEN, PTPRC, RAD23B, RAI14, RARB, RASGEF1C, RBM23, RBMS3, RERG, RFX6, RIPOR1, RPUSD4, RREB1, RSPH6A, RSPO3, RUNX2, RUNX3, RUVBL1, SBSPON, SCAPER, SCARF2, SCFD2, SCLT1, SEMA3D, SERTAD2, SFRP1, SFRP2, SFTPC, SH3PXD2A, SHH, SLC12A2, SLC1A2, SLC30A10, SLMAP, SMAD3, SMG6, SPATA9, SPATS2L, SPRY1, SPRY2, SPSB1, SPTBN5, SSH2, STIL, STIM1, STK39, STOML3, SYN3, TASP1, TBCK, TBX1, TEKT5, TET2, TFAP2C, TGFB2, TGFBR3, THBS3, THOC5, THRAP3, THSD4, TIMP2, TMEM18, TMEM267, TNS1, TOP2B, TRAPPC8, TRIT1, TSHZ3, TSPAN14, TSPAN3, TUT7, TWIST2, USP3, VAPA, VGLL4, VTA1, WNT4, WWC2, YPEL4, ZBTB38, ZHX2, ZKSCAN1, ZNF319, ZNF462, ZNF568, ZNF827, ZNRD2, ZSWIM4
Column: 41467_2024_53818_MOESM7_ESM.xlsx-Sheet1-Unnamed_22

Genes (255): ABCA1, ABLIM3, ADAMTS10, ADAMTS8, ADAMTS9, ADCY5, ADORA1, AFG2A, AK4, AKR1C1, ANAPC1, ANKRD55, AP3B1, APOE, ARHGAP27, ARHGEF15, ARMC2, ARPP21, ASB1, ASZ1, AUH, BAZ1B, BCKDHB, BCL2, BCL2L11, BMP2, C7orf25, CABLES1, CALCRL, CAND2, CASTOR1, CD83, CDCA2, CEBPA, CENPW, CFAP65, CFH, CIBAR2, CITED2, CMIP, CNTN2, COBLL1, COL11A1, COL15A1, COL18A1, COL5A1, COL5A3, CPEB4, CUX1, CYTL1, DAB2IP, DCST2, DGLUCY, DNMT3A, DPH6, DTX1, DUSP1, E2F3, EBF2, ELL, EMILIN2, EMX2, EN1, EPC1, EPHA3, ERICH5, ETAA1, EYA2, EYA4, EZH1, FAM13A, FAM3C, FFAR4, FGF2, FGF9, FGFR1, FGFR2, FGFR4, FGGY, FN1, FNDC3B, FOS, FRS2, FUBP1, GALNTL6, GDF5, GFRAL, GIMAP4, GLS, GORAB, GSE1, H6PD, HCAR1, HHEX, HLX, HMGA1, HMGA2, HNRNPD, HORMAD1, HOXA11, HOXA13, HOXC12, HSPA4, HTT, IGF1R, IGF2BP2, INO80D, INSR, IPO8, IPPK, IQCH, IQCN, IRS1, IRX1, JAZF1, KCNJ11, KCNJ2, KCNN3, KLB, KLF13, KLF14, KLF6, L3MBTL3, LAMB1, LEKR1, LITAF, LMX1A, LTBP2, LY86, MAP3K20, MAPKBP1, MCHR2, MDFIC, MECOM, MITF, MKX, MLXIPL, MMP16, MN1, MRPS6, MTRFR, MYEOV, MYO3B, MYO9B, NAT14, NDST1, NF1, NFE2L3, NKX2-6, NME9, OPRL1, OSMR, PAPPA2, PARD3, PCK1, PDCL2, PDE3A, PDE3B, PDZD8, PEMT, PEPD, PHC1, PITPNC1, PLXND1, PNPLA2, POM121L2, POR, POU5F1B, PPARG, PPP2R5A, PRAG1, PRDM16, PRKCD, PROX1, PRR5L, PRTFDC1, PTCH1, RAD51B, RAPSN, RASA1, RBBP5, RBL2, RBPJ, RFLNA, RGS17, ROBO2, RRAS2, RSPO3, RTKN2, SCGB1A1, SEMA3C, SEMA3D, SENP7, SH3PXD2B, SHBG, SHLD1, SLC12A2, SLC22A3, SLC30A10, SLC35F5, SLC38A11, SLC38A9, SLC39A13, SLC39A8, SLC44A1, SMAD2, SMARCA2, SNTN, SNX10, SOX9, SPAG17, SPPL2C, SPRED2, SPRY4, SSPN, STAB1, STC2, SYNGAP1, TAOK1, TBX15, TBX18, TBX3, TBX4, TCEA3, TCF7L2, TET2, TFAP4, TFEB, TLK2, TMEM100, TMEM219, TNFAIP8, TRH, TRIB1, TRIB2, TRIM41, TSC22D2, TSHZ2, TTLL4, UBALD2, UBXN2A, VEGFA, VGLL3, WDR81, WNT2, WNT4, WSCD2, XPO7, ZBED5, ZFP36L1, ZHX3, ZMIZ1, ZNF268, ZNF423, ZNRF3
Column: 41467_2024_53818_MOESM8_ESM.xlsx-Sheet1-Unnamed_15

Paper: PMC11526169
